Paper: PMC10272124
Gene lists read by software from the paper's tables and supplementary files (Rummagene). Names were converted to human gene symbols, whatever the organism studied; row order is not kept.

Column: 41467_2023_39330_MOESM1_ESM.pdf-28-Supplementary_Table_3-_Antibody_Information
Caption: with tetrazine and norbornene respectively, which react bio-orthogonally via inverse electron demand Diels–Alder click reaction**1**  Supplementary Information
Genes (13): CD86 LAG3 PTPRC FOXP3 ITGAE CD8A CD44 TNFRSF4 CD4 SELL IFNG XCR1 CD80
